Paper: PMC8587861
Source: Rummagene, which extracts columns of genes from supplementary tables. Genes are given as human symbols even where the study used another organism, and not in the table's order.

Column: molecules-26-06441.nxml--Complex; molecules-26-06441.nxml--Complex_1_1
Caption: **Table 2**  BSSE-corrected interaction energies Eint, relative energies ΔE, relative Gibbs free energies ΔG (kJ mol−1), abundance A (%) and dipole moments μ (Debye) of the HNCO⋯SO2 complexes of the 1:1 stoichiometry calculated at MP2, B3LYPD3 and B2PLYPD3 levelsOS1OS2OS3OS4OS5
Genes (5): ASPN, CTDSP2, FRZB, GDF5, MATN3
